Paper: PMC8664294 (part 1 of 2)
Gene lists read by software from the paper's tables and supplementary files (Rummagene). Names were converted to human gene symbols, whatever the organism studied; row order is not kept.

Column: elife-70992-supp4.xlsx-F_Concordant_genes-Upregulated_with_β-catenin_stabilization
Caption: inhibitor of caveolin-mediated transcytosis. Complete gene lists from this comparative analysis are provided in **Supplementary file 4**  Wnt-regulated endothelial cell (EC) genes in multiple contexts.(A) Differential expression analysis of P7 murine brain, liver, lung, and kidney ECs (Sabbagh et al., 2018). DESeq2-derived average expression (baseMean), log2(fold change), Wald statistic, p-value (Wald test), and adjusted p-value (Benjamini–Hochberg correction) are shown. (B) Lists of brain-enriched and brain-depleted genes comprising the intersection of the comparisons in (A). (C–E) Differential expression analysis of adult murine ECs with β-catenin-stabilization versus controls from pituitary (Wang et al., 2019) (C), liver (Munji et al., 2019) (D), and brain ECs cultured in vitro (Sabbagh and Nathans, 2020) (E). DESeq2-derived average expression (baseMean), log2(fold change), Wald statistic, p-value (Wald test), and adjusted p-value (Benjamini–Hochberg correction) are shown. (F) Lists of concordantly Wnt-regulated genes in Passage 1 human pluripotent stem cell (hPSC)-derived ECs and the three comparisons shown in (C–E), from the set of brain-enriched and brain-depleted genes identified in (B)
Genes (130): TNFRSF19 DCLK1 KANK3 ANXA6 PCDH19 ACTN1 SYT1 CTNNBIP1 XPNPEP1 RBMS3 C1orf115 APOD ZDHHC9 TUBB3 PRND ZNF366 DCBLD1 RAP1GDS1 ZIC3 SH3BGRL2 SLC39A8 CDH12 PAQR7 LIPA SEC11C RHOJ LRRC55 AXIN2 TNFRSF11B NKD1 BCL2 ADAM22 PON2 MYH10 APLP2 ABCA5 REEP1 GAB1 LEF1 SRP72 HOMER1 SH3GL2 TSPAN5 CREG2 GRID2 CRMP1 CD82 SLCO2B1 CTSH LDLRAD3 CLDN5 GRAPL SPOCK3 CTHRC1 LRRFIP1 APBA1 ITPR1 PPARD SLC2A1 SNX3 ABCA1 LIN7A KIF1C DTX4 FAM107A TIAM1 SNN SLC16A6 PCSK2 SLC30A1 ACOX1 RASSF2 IQSEC3 MOSPD1 RELL1 CHST1 NAMPT EI24 FSCN1 ARHGEF37 SLC5A6 BASP1 NXPH3 SYN2 ECM1 GDE1 ALAS1 GLUL CA2 GNAI2 APLN LMBR1 ESYT1 CSF1 SLC41A1 STAC TSHZ1 TMEM44 WNT5A ITPKA SESN3 TMSB4X MFNG GRAP UTRN PRNP GAS2L3 PCLO MADCAM1 EGFL8 NOS2 STK25 MOB3B TCF7 PPP2R2C NHSL1 MFAP3L ITM2A SLC25A1 VIT SORBS2 SLC23A2 LSR ARL2BP MYO1B PPM1H SCD APCDD1 PCDHA11 GM2A

Column: elife-70992-supp4.xlsx-F_Concordant_genes-Unnamed_1
Genes (103): SRGAP3 EDAR PROM1 EXTL3 SCD CADM1 ARSB LSR ELOVL7 SLC7A1 NET1 SLC7A5 GRB14 CLIC6 RHOBTB1 NOTUM STT3B NKD1 TSPAN5 SLC7A11 IFNAR1 DYNLT1 CACNA1E ITIH5 SLC2A1 FAM107A FTH1 TPD52 EDN3 KCNJ10 MAL ATP10A TGFA TRPM6 SLC16A9 LEF1 CACHD1 FN1 WNT5A EFR3B CA4 KCNA6 SLC7A3 SGMS1 ZDHHC9 GLUL SORBS2 AXIN2 GM2A SLC39A10 MAOA PLS3 TNFRSF19 SH3KBP1 SLC35F2 BASP1 PIK3CG FGD3 SLC39A8 SLC7A8 CPE SLC16A4 NCOA1 PTN KCNJ2 ISYNA1 SLCO1C1 LIN7A CTSH COBLL1 PRKCB TNFRSF21 GSTM2 RASSF2 ESYT2 EEIG2 TMEM123 SLC52A3 SLCO1A2 SLC30A1 DTX4 ZNRF3 CLDN5 ABHD2 TCF7 TBX1 SLC19A3 SPOCK2 SLC40A1 CD82 FOXQ1 ABCC6 CST3 STRA6 DDC CCDC141 GPCPD1 PGLYRP1 APCDD1 PDE1B MFSD2A ABCB1 PPM1L

Column: elife-70992-supp4.xlsx-F_Concordant_genes-Unnamed_2
Genes (25): ATP10A SGMS1 DAB1 MYO1B CACHD1 CREG2 MAP4K2 LRIG1 ABLIM1 TCF7 CHST11 AXIN2 CACNA1E USP24 SLC35F2 MAOA REEP1 ITPR1 ABCB1 APLN CGNL1 IFNAR1 INSR AUTS2 TEC

Column: elife-70992-supp4.xlsx-F_Concordant_genes-Unnamed_3
Genes (72): JPH3 NAPEPLD SLCO1A2 TSC22D1 MARVELD2 MYO10 TNFRSF19 PTPRE ABCA2 FRMD4B SPARCL1 ZNF366 RHOBTB1 CAMK2B VASH1 FYCO1 SLC30A1 FLT1 CACNA1B LIPA PIP5K1B CGNL1 SLCO1C1 NEBL C1orf115 ABCB1 SEMA6D KIF5C PPM1H RASSF9 FGFBP1 SORT1 AGRN FZD6 CCDC141 ABCC6 USP6NL PYGB DACH1 HMGCS2 MYO1E ENPP2 TRPM6 GLUL FRY NFIA ITIH5 AXIN2 HCN2 TUB SYNM BCR CLCN3 PLEKHH2 SNN MGAT4A ACOX1 MSI2 ETNK1 EFR3B SPOCK2 NKD1 FAM107A CSF1 BCL2 ADAM17 GPD2 SLC16A4 KBTBD11 SOBP MAPK8IP1 MEGF6

Column: elife-70992-supp4.xlsx-F_Concordant_genes-Downregulated_with_β-catenin_stabilization
Genes (116): PALLD DPYSL3 JUNB ARRDC3 CSRNP1 CD9 FZD4 IRF9 FBN1 IFIT2 GATA6 CAPN5 GBP2 GJA5 TRIM69 SLCO3A1 TNS3 MEST SLC45A3 TGFBI PARP14 TMEM47 SGK1 SEMA3F PSMB8 ZNFX1 IRF1 DUSP1 C1orf21 LGALS3BP TBX2 LTBP1 PRICKLE2 RUNX1 ARL4D ITPRIP STAT2 GFPT2 ATP8B1 TAP2 NLRP1 CLEC14A NTN4 ARHGAP6 BST2 PSMB9 AMIGO2 EMCN IFITM3 ADAM12 MYLIP PHLDB1 C3 IVNS1ABP RFTN1 GCHFR DHH PLVAP FOS PTK7 CEBPD MYOZ3 MDFIC FAT4 HIPK2 NFKBIZ EFNB2 F8 NAB2 MYCT1 DDX60 ACER2 PRELP TAPBP DCHS1 CYP26B1 FNBP1 PLAC8 ACSF2 ELF4 CLDN7 HS6ST1 TNFRSF10B STON1 LIFR AQP1 LDB2 PYCARD DSE MARVELD1 VEGFA MX1 TCIRG1 MEIS2 MLXIP TAP1 FOSB CEBPB MYO1C UBE2L6 TRIM47 SYNPO FBLN2 FAM117B FKBP5 NCOA3 B4GALT1 FSTL1 EMILIN1 UBA7 EFEMP2 PLAU RND3 DLG5 EMP3 PNRC1

Column: elife-70992-supp4.xlsx-F_Concordant_genes-Unnamed_6
Genes (48): DUSP1 PPP1R15A SGK1 VEGFA SLC43A3 CYP26B1 GADD45G EGR1 LDB2 SRSF7 EDNRB ZFP36 ADAMTS1 FOS RND3 SRRT HES1 GIMAP8 ULK3 MKI67 LZTS2 AKAP12 IRF1 JUNB SPRY4 CSRNP1 MYOZ3 COL13A1 ZNF503 ZNF462 SOCS3 DDX5 IER3 PLK2 PRICKLE2 GPIHBP1 MYLIP IER5 EGFL7 CALD1 DDAH2 PHF13 ATF3 C11orf96 FOSB PCF11 JUN GIMAP6

Column: elife-70992-supp4.xlsx-F_Concordant_genes-Unnamed_8
Genes (16): PLEKHO2 LRRC8C SRSF7 ADSL GYPC TNFRSF10D S100A10 ARRDC3 LARS2 CNN3 EFEMP2 DPYSL3 PABIR2 PHF13 PALLD MEST

Column: elife-70992-supp2.xlsx-D_Venn-p1_CHIR_Up
Caption: is shown in the legend. Complete results of differential expression analysis are provided in **Supplementary file 2**  RNA-sequencing differential expression analysis of human pluripotent stem cell (hPSC)-derived endothelial cells (ECs).(A–C) DESeq2-derived average expression (baseMean), log2(fold change), Wald statistic, p-value (Wald test), and adjusted p-value (Benjamini–Hochberg correction) are shown. (A) Passage 1 CHIR-treated ECs versus Passage 1 DMSO-treated ECs. (B) Passage 3 CHIR-treated ECs versus Passage 3 DMSO-treated ECs. (C) Passage 3 DMSO-treated ECs versus Passage 1 DMSO-treated ECs. (D) Lists of upregulated and downregulated genes comprising the intersection of the comparisons in (A) and (B), used to generate Venn diagram in Figure 7E
Genes (1266): TLL2 CCL8 ADAM22 SCAMP2 NAA30 IQSEC3 IL16 SLC35E4 GRK5 FAM204A APLN DRC11 DCUN1D4 B4GALT5 ADPRS AMD1 PRKRA NOX4 NETO2 SYT1 CFAP20DC INPP4A MET GDE1 SLC2A1 GRAP APLNR SLC25A1 TPMT MBNL3 ARG2 MYRIP TMCC1 MAN1A1 CYSLTR2 ANKMY2 GOLGA6L9 LPCAT2 ZUP1 TRAF3IP2 UTRN ATP5MC3 IL1A GMFB TOX3 ATP1B3 SVIL RPP25 ITPR1 DNAJC15 SACK1D CYB5R1 MYO5C CDKAL1 PKD1L1 ORC5 CPNE3 SHE TMEM178A THOP1 NFATC2 FLT4 PTPRM BZW2 PIP4K2B ICAM2 GIMAP5 TNFRSF11B HMOX1 UXS1 DTX4 REEP1 SLC25A51 RBM34 EPHX4 WASHC2A RAP1GDS1 CSTB LY96 RWDD1 GRID2 CDC42EP3 HSPD1 CORO2B EIF5 BRI3 SLC35G1 IPMK COA8 SMCO4 MYO1B DPEP1 EEF1D SLC38A12 MYZAP TRPS1 SIRAL1 MAP2K6 COMMD1 MTMR12 SMARCD1 LRRFIP1 SDAD1 NENF TMEFF2 FCMR SRARP TSPAN5 THOC1 RAB30 TIPIN VNN1 GGCT RASSF1 TMEM255B CREG1 SHANK2 USP13 PALM2AKAP2 RNASE1 ACOX3 SH3BP5 CPEB2 RNASE6 KIF1C AXIN2 ETFA PGCKA1 PLCG1 RPUSD4 GMFG EIF2S3 MPP4 C6orf58 SMTN CPVL TUBA1B SMTNL1 ABCA1 PELI1 PGD ZNF35 DDX39B PHLDB2 FARP1 NDUFA10 HYAL2 GSTA4 UBE2F FAM78A ITGA9 CRMP1 RAB11A CSNK2A2 DBI RHOG NID1 IRAG2 CACYBP PTRH2 SP6 PHLDA1 RAPGEF4 CYCS PITHD1 RPS28 LBH CRIPTO TUBB6 PDF ACTN1 MALT1 NCALD HOPX EIF2S2 SUCLG2 INTS6L PCDHGB2 PRKCH KCTD12 FEZ1 ELOVL6 SMAD1 TOLLIP MSX1 SLC16A7 RANGRF ATP6V0E1 CRYL1 MINDY2 DENND2B EIF3E MRPL35 STK17A TRIB2 PCDH12 PDE1A OPTN TMSB15B ZAP70 SLCO2B1 PIAS2 LEF1 NIPSNAP2 WSB2 STK25 EFCAB14 NXPH3 ZNF443 TRIO GCLM MMP15 UBTD1 LMBR1 XPNPEP1 KIFAP3 PCYT2 NEU1 VIT MLEC EPS15L1 CSK SLC38A6 BORCS7 WNT5A RPL7 ZFC3H1 PFKFB2 CYTH1 RAB3D MAP4K5 CSGALNACT1 ARL8B PRRC2C UCP1 NIPSNAP3B ALAS1 LTB LSR MKNK1 SMYD2 FIG4 LPL MUL1 ANKS1A ARHGAP17 FGF2 DNAJC13 ZPR1 RALGAPA2 CCDC137 PACC1 ACAT2 SPATA13 PUDP RPE RRAGC ACKR3 SNX3 DCTPP1 PDCD10 TRIML1 RCOR1 MACROH2A1 RPL19 MDN1 CHRM3 STRN4 PREX1 JPH1 ARVCF FXN PPP1R7 ARHGAP29 DOCK8 BCL6B MVK ELOVL1 SLC2A8 CPTP RASSF2 METTL4 TMEM158 PRRG1 FLVCR2 SLC43A2 KANK3 APOB FOSL1 ZP2 VPS8 SLC8B1 ABCA8 CCL23 IBA57 MFNG ENTPD6 ADORA2A LIPA MARK1 CTSL C1orf50 KCNK3 DHCR24 AKTIP PRORP KPNB1 ZDHHC21 STRBP RTN4 NFIB ZNF860 SH3BGRL2 CHAC2 FAM162B RTF2 DENR HSPE1 TUBB2B NPC2 HMOX2 ZNF346 TRIB3 PIGH CNPPD1 SPTAN1 GNAI3 PCDH19 ABCF3 TMEM222 CCL2 UNC5A TCEAL1 TCTN3 DAD1 GREB1L TIFA GLCE ETS1 TTC9 ELAVL2 GPN1 FUNDC1 APOO IL10RB MAPK1 SPRING1 AP1B1 TBC1D8 TIMM44 NOS2 CCDC88C IL32 NPM1 TCN2 SRPK2 SARNP TM2D2 IPO11 CRACD LRATD1 PIP4K2A UPRT DNAAF6 BMERB1 CDH12 WDR86 COX10 ARL3 TAC1 CCNG1 PPM1F MYL6 PPP2R5A BASP1 PKIA BAG1 NAGK TRAF7 ECHS1 SPTA1 BMP2K ARL2BP LGR5 CCDC92 IFFO1 NKD2 TIMM22 AGPAT5 SIRPB2 HNRNPDL MAP2K1 RAB33B GALNT4 UBE2E2 SSH2 REPS2 KIT ZNF366 ZMAT3 MVD AP5Z1 VNN2 THSD1 MAGED4B TMEM74B RNF144A PMM2 MRPS25 DOCK10 NID2 APBA1 SNCA DLGAP4 CYB5B LONRF1 CTHRC1 RPL4 MRPL15 SNAPC3 TTC1 ANXA2R BLCAP MTG1 DIPK2B CLGN ARHGEF7 MLF1 HOXD3 GNG2 SLC25A5 ACOX1 GYG1 NPL AP2M1 DDRGK1 SAP30BP RABIF MOB3A SKAP1 ATL1 CAV2 CHST1 CARD8 NKD1 SEMA6B SLC39A8 NGLY1 PLA2G4C ZNF641 PLXNB1 LIMS4 CLIP1 ATP6V1E1 LDLRAD3 TTC39A CRACR2A HES1 EOLA1 KIAA0040 CTNNBIP1 HOXA11 STEAP1B SMOC1 SOST CD109 SAT1 OLFML3 LDHB SOX11 ACBD6 INKA2 NAPA TACC2 ASGR1 NUDT14 SLC41A1 KLHL14 HECTD3 GFOD2 CALM1 RASGRP3 CASP7 GDI2 ODF2 PLBD2 RELL1 L2HGDH SLC38A1 VPS26A CDKL1 ZFAND6 ARHGAP25 CCDC178 MPP7 MTHFR ECSCR MAP1B SLC23A2 PPP2R2C SH3BGRL3 LIN7A TUBA1A CYP7B1 PAQR3 IL17RD HPS1 STARD3 CCDC88A APCDD1 KRR1 CD82 HYCC1 HOXB2 NPTN GNG11 KLHL18 PINX1 MTCL3 AFAP1L1 CEP112 EPHB1 SCN9A SEMA6A DLC1 MTFP1 IDH1 HS3ST3B1 LTA4H SELL ACOT9 CCNJL COL13A1 ARFRP1 RSL1D1 ARPC1A TACC1 ENOPH1 WASHC2C MOB4 NAMPT RHOJ CNTNAP3B LYN SETD3 ASAH1 STAP1 VPS36 NOL7 LDLRAP1 SLF2 RPS13 CAPZB CHN1 NOL12 EXOC6 CREG2 PRKD2 BCAP31 CNTNAP3 TAF1B SPATA7 PXN DUSP4 TCF7 CDC37 ANGPT2 GFM1 HTR1F CSRP2 RAB7A ATP6V0D1 SLC35C1 VPS4A DCAF12L1 AP2A2 ABCA5 EIF4G1 EIF4A3 FSCN1 MAN1C1 TSN PRNP PKIG FAM89A EIF4E CCDC86 ABLIM3 NDUFAF4 BCOR EBF1 POLR3B SCAMP3 LSS SEC11C EPS8L1 RPL21 SACS TCF25 FAM241A COMMD9 BMAL2 PDE2A SF3B2 EIF4B UQCRH PROX1 SRP72 AP1AR CLDN5 RAP1B LPCAT1 FAM124B TIPE1 ARFIP1 NLN SH2B3 RCBTB2 DNAAF4 RSU1 OXA1L PPP1R9A KIAA0753 GABRA6 CDK5R1 CPEB4 MOSPD1 RIOK3 PAM RPS6KA2 PDE4B AVL9 CBLN1 CYP51A1 DHX32 RPF2 MED10 NAPB IL1B R3HDM1 IFT57 ST3GAL5 HOXB5 FAM13B NLGN1 MOB3B CYSTM1 ITPKA SIPA1L2 RBMS3 RPS7 GRAP2 PPCDC DMAC2L RPL36AL HOMER1 KCNMB3 PRND DUSP3 ANKH C9orf43 TRAPPC2L CD36 ARHGEF37 RNASEK VPS18 MFSD1 PALD1 PWP1 HOMER3 DNAJC5 STIM2 TMEM37 ROBO1 NOTCH4 SELENOS DIAPH2 SLC18A1 ZIC3 CARD10 TPM3 KCNK10 DKK2 EI24 TJP2 NSRP1 DCK DHODH ST3GAL1 CERT1 MCTP2 PLLP MARS2 GPS2 MICU2 DMTN TNFSF18 ANXA6 EIF2B5 MROH1 BRMS1L CPNE2 SOX7 DLG1 DNAJC8 CCRL2 ANKHD1-EIF4EBP3 CA2 SNN RRP36 TTC14 PEA15 NLK HOOK3 PRR29 ITGB1BP1 COL4A4 NBPF9 TMPRSS13 ACACA STAB2 SCHIP1 INF2 CRACR2B RBM24 GRPEL2 CACNB2 COPRS SLC16A6 ITPRIPL1 SQLE SIRT2 MTCH2 PCSK2 CHN2 DYSF PRR5L PLPBP PRDM8 IMP4 USP36 APOD CDH26 GCOM1 BCAS4 PEPD ABITRAM PNN MAPRE2 CLMB CDCA7 TUBB RDH13 MAB21L1 TEX261 LRCH1 ZNF780A PPP1R18 TMEM71 RPS23 OSBPL7 JCAD TSC2 LPAR6 MEF2C SLC2A6 FKBP1A PRL PHLDB3 NISCH FAM135A SEL1L3 TNFRSF4 EGFL8 HUWE1 CCL14 TMEM70 TMSB4X CDKN1A SLC25A29 THUMPD2 SLC30A1 VIM ADM CELF2 MYPN CTSH UTP4 SALL4 ZNF583 ZNF799 FAM76A SNW1 PIM3 PDRG1 RUBCN AK3 HIF1A REG4 RGMB DUSP14 SLC5A6 HOXB4 MTDH FLCN KRT36 NT5E CXCR2 CLN6 HOXD9 NINJ1 GPR143 TUBB3 FAM50A DDX39A C1orf115 PON3 ARHGAP18 SCN4B RNF157 NDST1 LBR NDUFA9 ARPC5L SMARCE1 STXBP5 TNFRSF19 AMOTL1 MROH2B TMEM229A LHX6 MAP3K11 UNC13B TRIM16 NOSTRIN PNPLA3 DACT1 NR2F2 ALG1 SLC24A4 NADSYN1 MRPL1 FDPS ST6GALNAC1 CIBAR1 RNF19A MRPL37 IGFBP6 ADSL GLOD4 ADAMTS19 CD163L1 KCNK6 CCT6A ACSS1 PRTG NPY5R SLC25A13 EIF3J CSF1 CYB5A METAP2 VDAC3 TG ACKR5 HAP1 MRC1 SMS MAST2 BRMS1 H3C6 PABPC1 LRRTM2 TTLL5 VPS29 HSP90AA1 FBXL2 HOXD1 ZDHHC9 WFS1 APOLD1 CD34 YWHAB SVIP CLEC4M HINT1 LXN CHD3 TAB2 ARHGEF11 RTRAF CCNI GIMAP2 SLC17A5 LAMC3 SESN3 KIAA1586 MCUB EZR ZDHHC6 IDH3A STIM1 KALRN ADM5 SPRY1 RELB ZNG1F GSK3B EIF3I TMEM97 SAT2 DNMT3A ARHGEF26 PPM1H ETS2 OSBP2 STX6 NQO1 GAB1 TUBA4A GNPAT ADD3 CCDC97 ABCF1 BRD9 PRXL2A VAV3 HPGD RHBDF2 VAT1 ATP6V0A1 DCTN2 SNX9 INO80C DUSP22 GRAPL CMAS CCSAP PITPNB HDX HDAC4 WASF2 AGTPBP1 COLGALT1 CORO1C KANK4 SLC38A7 PAX3 PGAP4 PABPC4 FGL1 NHSL1 DRG1 OSBPL10 PGF SMG5 AR ATOX1 SLC12A2 LRRC55 SFXN2 GDPD5 NCOR1 DCC CASZ1 CCNYL1 GET4 RPL12 BCL2 CMTM7 NEURL1B ADAM15 NBPF20 DHCR7 ATP5PB CMKLR2 PLEKHG1 BIN1 RADX SULF2 OPRK1 C1QTNF4 PCBP2 GALNT8 SCN3A HARS1 BRCC3 CYP46A1 KATNAL1 ABCG2 EOLA2 TMEM44 HAPLN1 NTAN1 TBC1D4 LGI2 SNTB1 CD63 MMP1 NREP FABP5 SPPL2A SH3GLB1 PLEKHG5 STARD5 TUBB2A NFRKB TCEAL4 ZFYVE21 AMDHD2 CFAP47 SPNS1 ENTREP2 ATP5F1B SHC1 NEDD9 RRAGA TSPAN15 TNXB ABCC2 CPT1C ESYT1 PDE7A PCLO CAST CEP43 CYP1A1 TP53I11 CHST15 ATP6V1B2 KARS1 SCUBE1 PMP22 ICOSLG TUBA1C ODF2L JAG2 UBE2V1 TXLNB CAVIN2 LRRC8B PPARD RGS10 MPP1 VBP1 MID1 NUDT10 GRINA SH3PXD2A DHDDS BTNL8 IDH3B RBM3 EOGT TM4SF18 EEIG1 FADS2 PMVK DOK3 MEOX1 GNAI2 ABCA4 CMKLR1 EPB41L2 FDFT1 CAV1 SPOCK3 SMAGP MMD CFAP20 HS1BP3 TAFA4 CDS2 FERRY3 IFRD1 CRY1 GPD1L POU2F2 CCT5 EIF2B2 ALX1 KLF6 VIPR1 LYRM1 PACS2 OLA1 SH3GL2 TIAM1 CAVIN3 S1PR1 AHRR DBNDD1 JPT1 CTSA SRSF7 ASPH C6orf52 HID1 CETP CYP1B1 CISD1 NDFIP2 C2orf76 SNX4 VWA2 MATR3 RPS19BP1 DYNC1LI1 VTI1A DCBLD1 NRP2 RGCC DCTN1 LAP3 EDNRB EYA1 TTC13 GGH FAS NDNF COMMD8 GAS2L3 COL4A6 MEMO1 MYOF DROSHA DCLK2 FGF16 ZNF71 PRRX1 MIPEP CTNS PON2 UTP14A VAMP8 LYVE1 PDE6D KIF2A CCNC SAXO6 RAB3C TUBG1 STC1 ARHGAP45 MADCAM1 IGF2R CLIC5 MSMO1 QPCT CRYBG2 RGS12 FBXL5 NUBP1 MOB3C NSDHL DYRK4 HES6 PWWP3B LRP5 MYLK2 EIF5B COTL1 NOPCHAP1 GPR68 HOXB7 HOXD8 EIF3F GPM6A SYN2 FRZB MGMT PSMG1 SCD MAD2L1BP VWA5B2 MYH10 ECM1 PAQR7 PANK3 NSUN2 AP1S2 PCDHA11 CHRNA7 PRDM1 APLP2 WWP1 PPP2R3A FAM107A DHRS7 N4BP3 SLC7A7 TSHZ1 LRMDA VPS26C LTV1 UBXN10 RPS27A PPP1R16B CPNE1 BAZ1A C3AR1 SMARCC2 EPHA2 PHACTR1 RCSD1 ATP9A BAALC KCNE3 COLEC12 GM2A OS9 MSTO1 NTS SCN3B TTC3 TIMM50 PES1 ING5 ZNF33B XIRP2 SLC35A3 ACAD11 CCND1 ITM2A GGTA1 NFKBIE CD200 VAC14 LAPTM5 CD302 MAGED4 COL4A5 SNAI1 MFAP3L TRDMT1 TRPC6 LRCH2 PEAK1 IMMT SORBS2 CA13 PNO1 CTTN WIPF1 RAPH1 RP9 GLUL ZFP36L1 MRPS9 ETV4 PODXL MITD1 RNF141 KPNA2 ATG4A CD69 CLTA STAC ITPRID2 NDUFS3 TNPO2 PAK1IP1 IQSEC1 DCLK1 RTCA ZNF267

Column: elife-70992-supp2.xlsx-D_Venn-p1_CHIR_Down
Genes (1901): MAL2 EPG5 MGARP PAPPA TMEM163 B4GALNT4 SDC2 VAT1L ETV1 SLC28A3 CFH TAP2 SEPTIN4 ABHD16B ACVR1 LIN9 SHISA4 TRIM8 IDO1 PLA2G5 SLC35F2 CRABP1 TCF21 PCDH7 GALNT12 BST2 ADORA1 PTPRD PRRT3 LAMA5 NFE2L3 TNFSF10 GBP1 PDE11A TMED7-TICAM2 KLHDC2 MDFI NLRX1 COL12A1 INSR NTN4 COPZ2 CALN1 COL8A1 CITED2 CERS6 TAF4B PNMA2 MLLT3 GART WBP1L GSTT2B MYCN CNTN1 TRANK1 TNFRSF10B TPPP3 UBE2L6 DBNDD2 IL1RAPL1 RFTN1 CREBRF CAMK1D CX3CL1 PFKFB3 SORL1 MPPED2 PNMA8C IRF2BPL DENND2D MEF2D SERTM1 MFAP5 BCL11A ARMH4 CIB2 GINM1 CHMP1B SLC22A4 PMEPA1 ITGAV SAMD11 PSMB8 TMEM47 SLC7A2 ID2 NPTX2 ASPM SEC14L6 PLOD1 ADCY7 ALDH6A1 EML2 TNFRSF21 GAL3ST4 SKIL SIX4 BMP1 YAF2 SEMA4F TANC2 PLCE1 DIXDC1 NT5C DMD SLC39A14 RAMP2 PELI2 CAMK1G SDK2 KIF7 PLAU DLL4 IL13RA1 PLCD1 NOMO2 SCARF2 HERPUD1 TFPI ERRFI1 GRIA3 TMEM221 SINHCAF ITGB3 WNT5B PPP1R3C RPH3AL RNF135 SORCS1 EXOSC5 FBLN5 NTPCR ARSJ ADGRL1 IGLON5 TMT1A BBX WRN TGFB2 DDR1 SLC4A4 SULT1A4 CRB2 FAM20C NAB2 NBL1 SLCO3A1 CD74 HEY1 PCDH9 SUSD4 CSF2RB MYOZ3 PNMA6A COLGALT2 SUN2 LZTFL1 TUFT1 FAT1 GSTM5 EMILIN1 VGLL3 ANTXR1 INPP5J GABARAPL1 TRIM47 CLSTN1 ASTN1 PTTG1 FOXN3 ARID2 PEX2 LDAF1 SATB1 GJA5 PYCARD USP19 MBTD1 GARIN5A PNRC1 PIANP MASP1 IL4R GABRA5 SLC22A17 PCSK9 H4C3 YIPF4 RIBC1 C3orf52 MARVELD1 FSTL3 CYBRD1 PCMTD2 ASIC2 KCNE4 PITPNM1 MYO1E ARHGEF39 HEPH ATOH8 APOBEC3C BMPER FABP4 TMEM35B ERI1 SPSB1 FLNA TBX18 SCG5 ITGB5 IL2RB CD9 RAET1G TOR4A JUNB S1PR3 SH2D4A SLC45A3 GPSM1 SASH1 CDKN2C OIT3 LRRC20 BICD1 DKK1 CROCC SOS2 TRIM34 ANGPTL2 PDLIM7 COL16A1 TAGLN2 FRAT2 SYN1 GUCY1B1 MAMDC2 NIPAL3 RMND5A SLC2A12 RRAS STXBP6 ARHGEF16 NPAT GPX7 DPP7 NCAPD2 GPRASP1 FOSL2 KRT19 GPR160 TSC22D3 LHX1 ZBTB8A USP43 PPARG TMEM200B MYCT1 GAREM2 LTBP1 FBXO21 IGFBP7 EPHB2 C12orf57 ADORA2B EDEM3 MYRF NCKAP5 VEGFC NOTCH3 ARHGAP10 FAM156A HACL1 SULT1C4 RB1CC1 DSG2 DLG3 RGS4 SLC25A11 KIRREL1 IFIT2 BDNF CXXC4 SNX18 PTN CRTAC1 HES4 HSPB6 SLC9D1 RILP RPRD1A CLCF1 TCIRG1 SLC12A8 BBS2 FBXO6 VXN STK40 CLDN4 DNM1 FBLIM1 PUS7 H2AZ2 KCNK17 RASSF8 GPX3 CDH18 RASL10A FZD9 NKX3-1 GLI2 SLC7A11 FST SDC3 CECR2 ADAMTS4 ITM2B NCOA7 GATA6 RXRB MFAP4 FOXP4 CORO2A NPAS2 TGIF2 SPCS3 NAT14 HEY2 H6PD CTSO HVCN1 LTBP4 MXI1 WWTR1 SPEF2 RHOBTB3 GRAMD4 TMCO4 DOK5 ABCC1 GALK1 ZNF600 HAND1 GPANK1 GMNN DCHS1 TMEM64 SMIM14 P2RY6 PRRX2 GAS7 TEX15 AJUBA BLVRA SLC6A6 EPHB3 SIN3A ARHGAP4 CLDN7 GFPT2 CCDC80 LRFN4 ZFPM2 LUM TEAD3 AMHR2 DDX6 SV2A ERBIN NPNT GLIS2 PDE6B P2RY1 QPRT BDKRB1 NEFM MPP2 B3GALT2 TMEM8B L3MBTL4 CLSTN3 HAAO UNC5C FKBP11 CSRP1 DENND4C NSUN5 PIH1D1 WNK4 LPIN2 AOPEP FOSB AHNAK2 VMO1 PMM1 GATA4 POMGNT2 NEFL CFAP46 OPLAH TAP1 SLC7A1 ARAP1 SUSD1 NKX2-3 TMEM107 SEMA5B SLC9A3 MVP ZDBF2 TRIM69 BCAR3 GPSM3 ELF4 MB21D2 ZDHHC15 SGMS2 CBR3 NFASC BDKRB2 PTPRS PAN2 MDGA2 STK24 MDFIC SUSD5 DST GPAT3 MAF1 CNTN4 ABR ZER1 CABCOCO1 SLC38A9 CASP1 ATP2A3 ATP7A BOC CXCL16 AMIGO2 ODAD1 CAMK4 CCDC85A AXL PARP9 PRLR AP1G2 PBXIP1 GRM8 LPAR5 COL6A1 RAB34 TMEM204 CRISPLD2 NHERF1 NACC2 ADSS1 CLEC3B SEMA4D PARP12 HS3ST2 SERPINA5 RGS9 TMEM59 ATP13A3 PAPSS1 USP18 KLF2 KCNG1 TRIM25 SMAD3 CEBPD SORT1 DUSP5 GLT8D2 ALPL SLC67A1 KCNH2 ADGRB2 POLD4 GSDME SLIT2 GATA3 ZFP42 FGFBP3 TGFBI GSTM2 PHKA1 CYBA BMP10 SERPINF1 CHIC2 MARVELD2 RIPOR2 GBP4 TAGLN CBX7 LRIG3 FZD7 CD248 FIBIN ERAP2 PALLD DOCK7 EGLN1 DYRK1B IL31RA PPP1R3B CSDC2 LINGO1 ATL2 LRRN4 USP53 RAB11FIP1 DDX60 GSTM3 PDE9A PDK2 RCAN3 OSBPL5 INAFM2 IRS1 GCN1 SIGIRR TESC MAP3K7CL TMEM273 TMCO6 C1QTNF6 SMIM3 IFI6 PLPPR3 TRH CIMAP1B ZNF365 C1R PLEKHM3 NDST3 PDLIM3 CCNDBP1 MAPK13 ADCY4 TM6SF1 OCA2 IFIT1 CTNNAL1 LRRC1 IL11 VDR ARSA NOTCH2 C2CD4A AK4 C2orf81 SUSD2 C8orf33 PDE3A TGFBR1 STAT6 SCAMP1 KLHL13 SERPINB6 ENAM SSBP2 RICTOR HBP1 PRKCD ABCC6 SAMD12 SPEG HS6ST3 IRF7 DNAJB9 ARHGEF40 ATG4D GPR20 GFRA1 WIPI2 ABCC4 FBXL20 FBN2 SLCO2A1 NECTIN3 SLC2A10 LIFR PSME1 KCNQ5 ISG20 NACAD TENM2 ST6GAL1 EIF4EBP3 HAND2 PROCR TRNP1 PCK2 BMF IVNS1ABP IQSEC2 ITGA5 CREB3L4 NTF3 PLD3 GOLPH3L RNF150 CARD11 TAF8 GDF3 RP1 NAALAD2 GPR85 IL33 ARHGAP20 LITAF EDA PRKG1 PTGFRN AMT JARID2 NFATC4 TPM1 DOK6 P4HA2 AMOTL2 CAPG EXTL3 RBL2 ZNF572 TFDP2 PRKCQ ZBTB20 SERPINB9 GIPC3 ARHGAP6 PARD3 SRGN SLC29A3 PRR7 ANKRA2 TMEM243 SLC22A3 ADAP1 SLC2A9 SLC22A15 PINK1 ABCA7 GNB5 IRF1 ART4 SMAD6 BTNL9 PARP14 CAMTA1 FBXO2 STK17B CD164 SMTNL2 H1-4 STOX2 PRPF40B ABHD14B NUP210 SERTAD4 GAL3ST3 ITPRIP FCGBP BET1 GNG4 ITGA4 GSTM4 POGK SGPL1 TFEB BAG2 ARAP2 ALDH5A1 POSTN FHL1 NEDD4L MISP3 KLHDC8A MMRN1 WDR48 DEGS1 PLEKHA6 ARHGEF10L EML3 MELTF PIP5K1C HELB ACOT11 TMEM108 C1S PPFIA3 ADAM17 TRABD2B IFI35 RUNDC3A CMPK2 CLSTN2 GNPTAB NEXN VEGFA DRAM1 NEMP2 EPHB6 CLMP GALNT2 SLC16A4 HOXC9 MACROD1 FKBP10 GBP3 ANKS6 ROM1 LTBP3 ZNF467 TCP11L2 HIC1 SLC30A4 DNASE1L1 NCAM2 TNIP3 TXNRD1 PTX3 SBK1 CEP170B SPECC1 IL27RA TGFB1I1 CENPVL3 WDR45 PLAUR KNDC1 CPAMD8 CDH8 TYRP1 SLC20A2 PFKP JPH4 BCL3 PHTF2 BCAP29 PI3 ACSF2 ZNF618 ADAM23 ENTPD1 TMEM100 LAMB3 NAV2 ARRDC3 SLC46A3 STX5 LARP6 TNS3 ACADVL GLIPR1 CHD6 AEBP1 PDGFRA ROR1 RCC2 APOL1 EGR2 PSRC1 ADAM9 APOBEC3G LRP11 ZKSCAN7 SVEP1 CCR1 SERPINB1 LRRN1 SLC30A3 MT1E BPNT2 LY6G5C PPP2R3B PLCD3 ADAM28 RBP5 STRA6 SLC16A3 CTDSP1 DGLUCY SYT14 COL11A1 BRWD1 GNG12 COLEC10 SLIT3 CCPG1 ZBED6 CCDC3 DHRS3 B3GLCT GPRC5A DPYD CPZ GGT7 PITX1 ELN PACS1 PRICKLE1 MMP11 TMEM119 RARB EGFR IRF9 GRIA4 CUX1 GABRB3 KLK6 LY75 DUSP1 HOXC6 IL11RA CLEC4E SKIDA1 GPC4 OXCT1 F2R PLSCR1 CA8 KCNK5 CERKL TNFSF15 LOXL3 PIP4K2C TFPI2 PARP10 TCEAL7 PTPRU EDNRA PHYHD1 SIRPA ABHD14A SPTLC3 HBEGF CELSR2 PCMTD1 GARRE1 PCYT1B PDGFC SEMA3C IL33R LRP1 NHLRC1 SYNGR1 ATP8B2 MEIS3 HTR1E NNMT MRC2 RARRES2 RPGR THBS2 VCL CBR1 CCDC8 HLF WNT11 EBF4 CERS4 KLHL29 SPG11 TIPARP ACER2 ADAM12 SEMA4B GDF7 IRF2BP2 CNTN3 KCNMB4 ABO IMPDH1 F2RL2 MYO1C DGKA FGF10 TBXA2R NEK7 UNKL RUNX2 SEMA5A SAMSN1 SULF1 NAB1 FBN1 MME ANKRD1 EPHX2 BRINP1 MTARC1 MMP16 G0S2 TYSND1 MOCS1 SH3BP4 IL18RAP INA CALCOCO1 HIBADH CHSY3 POGLUT3 VTN PARM1 BSDC1 GABBR1 EFS C2CD4C MTURN BTG1 NPR2 SOX8 FMOD THBS3 MS4A4A F8 SLC1A3 PRR16 C1QTNF5 SLC39A6 GREM1 WEE1 MAP1A MAB21L2 NECAB3 APOA1 CYP27A1 SLFN5 MYOM1 COL25A1 FBXO17 ANXA8 HIVEP3 ASIC1 TTC33 GYG2 LRRC17 CDH3 BTK METRNL ANXA8L1 CYTL1 PKIB IFI27L2 SLFN13 ALOX15 MEIS2 SLC38A2 GABRA2 SURF2 SGK1 DDIT4L STAT2 SLC9A9 C11orf87 OTULINL PCNX1 INPP5K C1orf56 CLEC14A UBASH3B CSPG4 THYN1 CDKN2B SPRED2 MICAL1 C5orf15 KHNYN IL7R SERPINE1 OPRD1 P3H3 TLE1 ADGRA3 CLDN23 SLC2A5 ATP8B1 UNC13A PNMA3 CYP26B1 EHD2 LYL1 SLC2A3 SPP1 ATG13 FKBP5 PROSER2 FZD4 ABCD1 SARDH KLHL26 HHIPL1 ITGA3 PSG4 FGF5 RIPK3 ESX1 EFNB2 PTPRF FZD2 EFNA1 SNAPC5 NGFR IRF6 KIAA0930 PLAC8 TWIST2 TGFB1 ULK2 ITPRIPL2 RHOF CHST14 OAS2 RASGRF2 CDK14 ANKZF1 APOBEC3F CCND3 BAIAP2L1 P4HTM AHNAK STAR ZFYVE9 CCNO HEATR6 FOXL1 SORD KMT5C CHPF MYO16 HLA-DPB1 CCND2 SYNDIG1 VANGL2 ZNF646 PLEKHA4 CA12 COCH PRDX1 KRT18 SH3GL3 RSPO4 HEYL VPS13C GCHFR STYK1 BMP4 TENT5A CNR1 SLC10A4 C7 ACTG2 KAZN ZFP14 KCNH7 JDP2 EFHD1 TMEM223 ADRA2A HIF3A RADIL TBX2 BACE1 RASL10B COQ8A N4BP2L1 PLA2R1 PDCD1LG2 ING4 COX19 SLC7A5 ZBTB42 S1PR5 APOBEC3B MGLL PLSCR4 RND2 H1-3 DNAJC18 EAPP ISYNA1 PTGES ACAD10 SSTR1 ARRDC2 FGD1 SHISA5 UBL7 FAXDC2 GNB4 TNC SLC45A4 RUNX1T1 PDE4DIP SHFL KLF7 FBXO32 PRDM16 PLXNA1 RND1 ABTB1 PODXL2 RASGEF1A H3-3A SULT1A1 PCDH11X SCUBE3 SGSM1 BCAS3 ACTC1 MYLIP IL6ST TENT5B CNNM2 SFRP1 GATA2 ABHD4 MYC PAQR8 ABCA2 MXD1 PLAT MMP9 IFT20 DOCK5 BCKDHA THSD4 NQO2 F12 CYB5R2 MFSD2A MXRA7 TRPV2 DLX2 NCS1 ADGRG6 PTGS2 KLHL35 VWA1 TSC22D1 GRB14 SCGB1A1 A4GALT PLP2 ADAM21 PDE7B NPTX1 COL23A1 SLC44A5 SPATA20 POMGNT1 DGKK OTUD1 CD24 TSPAN7 NPAS1 PIWIL2 KRT8 RAB3B CLMN TMEM121 NRG1 RILPL2 HIVEP2 STARD13 CBS IGSF3 DIPK1C RASGEF1B CEMIP FAM241B CDC42EP4 FNDC4 TCTN1 ADAMTS5 PLAAT3 TRIM62 TRIB1 KLHL21 BSN STEAP3 PCOLCE2 RPS6KA5 GRIN3B NUMBL FAM131A NAAA NALCN FGFR3 CPM CPPED1 SLFN11 ZNF217 ATP8B3 SEPSECS PCDHGC3 PLD1 GRK6 CRABP2 TUB NOS1AP AQP1 ADCY6 PDLIM2 EMID1 LMCD1 TRIL SIGLEC10 TNFRSF8 TRIP6 AMPH UAP1 DPYSL3 BAMBI DISP1 GADD45B KDELR3 SLC47A1 VASN CYP27C1 SMAD7 MXRA8 NYNRIN TPM2 LZTS1 BICC1 MDP1 IFITM2 TRIM14 KLHL23 SYTL5 GPX8 OLFM2 SPHK1 RAB38 CPXM1 B4GALT1 AKT2 LY75-CD302 SLC6A9 SH2B2 MLC1 FERMT1 TSPYL2 SYNE1 ADAMTS15 PXYLP1 SELENBP1 ERBB2 LMTK1 PSMB9 ATXN7L2 THBS4 MACROH2A2 C3 PHLDB1 EXOC6B PAPSS2 PDE1B AMBRA1 MYB MEGF10 UCHL1 ACVR2B EPS8 KLF9 NRCAM P3H4 NHERF2 DTNB NEGR1 GCNT1 ANGPTL4 IFITM3 PHF12 CRBN TESK2 DSC3 EHBP1L1 NOL3 CDA KCTD16 EMCN SALL2 GATA5 BTN3A1 LNPK GALNTL6 IGSF9 ARGLU1 SYNPO PNMA8B MFGE8 MSX2 KCNE1 IL15RA PRELP ADCYAP1 CDH11 SV2C ACADS COL1A1 KIFC3 LTBP2 ADAMTS12 KRT7 SCARA3 PID1 PERP ZNF853 CLIP3 NIPAL4 RIN2 NLRP1 PIK3AP1 MAT2B TMEM121B RIN1 LGMN PCSK1N SLC4A3 GAMT SYTL2 ST8SIA6 USP25 FHL2 TLE6 CTSC JADE1 PRKD1 ELOVL2 RGL3 SYNGR3 P4HA3 PYCR1 NTM PDGFA HOXC8 ACAA2 PLAAT4 SOX9 NPPB CDCP1 LSAMP TOP2A PTK7 PCDH18 COLEC11 FRMD5 TXNRD3 FLNC SAPCD2 SEMA3A CERCAM PLXNA3 LGR4 DUSP10 YAP1 ALDH2 ANKRD33B FXYD5 ZSWIM4 FEV MANEAL GNAL SC5D PTGFR PDCD4 NPR3 GPRC5C TSPAN31 STMN2 NOG CFAP221 SPTBN1 AFF3 CDH4 NBPF14 FSD1 CPA4 C3orf18 GDF6 LAMB1 MARCHF4 DAAM2 METTL24 DNPH1 CTSF NFE2 MGAT5B MX1 ASPHD1 RSBN1L ABHD17C TMEM54 RCN3 ATP6V0E2 PBX1 SMIM10L2A RETREG3 COL1A2 ATP10D FURIN SERTAD1 DKK3 CA11 TINAGL1 STMN3 KLHL24 CBFB MYH6 FNDC3B TMCC3 IL1RAP DACH1 SETD6 FAM81A KHDC1 PROM1 SERPING1 TCN1 IL17RC CADM1 AIFM2 LOX TSPAN11 PLEKHG4B ARMCX2 MGAT3 GMPR ZMIZ1 PLXDC2 USP11 ZDHHC22 BTN3A2 ZNF747 MLXIP APOL3 VWA5A MRGPRF MOV10 RAB40B AK5 CDIP1 PDGFRB FOXD1 JMJD8 ZNF395 BCL6 MARCHF3 UBE2H ST3GAL6 MYL9 MYO6 ARID5A EFNB3 CRYBG1 SLC7A4 UBALD1 HHIP S100A13 MAPKAPK3 MCMBP TLE2 ELL2 EXT1 ORAI3 JADE2 SPRY2 SLC2A14 SERTM2 PPM1D PAIP2 NFKBIZ GPER1 CNN2 SCRN2 ZNFX1 HIPK2 BRD8 CSRNP1 PDE4A SERINC3 ETNK2 LYPD6B FN1 CRIPT TMEM86A SHROOM2 CAPN5 UBALD2 NKAIN2 RFLNA TPD52L1 RGS1 ERBB4 GPR176 FPGT-TNNI3K LOXL1 PIK3IP1 SDC4 CLU ANOS1 SPX TRIM38 RND3 SYNPO2 CLDN11 IL4I1 SLITRK1 NHS CDH7 FRAT1 PLPP4 PTPN22 SPON1 BKGD CRHBP ALPK1 PLPP6 EVA1B KDM6A NSG1 SNX27 SLC1A4 CHST3 FAM117B HERC1 MFAP2 CBLN2 CALHM5 TEK NAPRT RMI2 ADGRG1 ZFAND4 NR2F1 KDSR KCNQ3 FLT1 GRIA1 EPDR1 KCTD11 IL18R1 RGS6 CDH24 IRAK3 LIMK1 NOTCH2NLA PLCL1 MIXL1 ELFN1 SPOCD1 CLIP4 RAI2 HPSE BNIP3L DALRD3 HERC3 SLC68A1 OSBPL6 IKZF1 CLDN1 TNFRSF12A VSIG10 DENND11 STON1 SERPINB7 HOOK1 NUP62CL ERO1B KCNQ2 YBX3 PDLIM1 TACR1 TAPBP PTGIS FAR2 RFX5 PRR15 VAX1 CHPF2 UNC5D KHDRBS3 HERC5 SMAD9 TNFAIP2 ATP6V1E2 B3GNT8 STK38L GAREM1 GAS6 ALS2CL ERAP1 SLC25A20 MEIS1 CST3 SLITRK5 LGALS1 CLDN10 LIPG CCL7 IL15 SLC7A3 BBS12 YPEL3 EFEMP1 ARSI THSD7B GPR27 SLU7 LRRC15 EFEMP2 TAF10 PKDCC PTPRG MTMR1 MCF2L2 SPOCK2 SEMA3F PLVAP ADAR MCF2L MRAS ID3 LDB2 TMOD1 DTX3L MT2A DSE CXCL12 B4GALT2 NEO1 PTPRJ ADCY3 CLNS1A TMEM245 PLEKHG4 GPC6 GBP2 RELN STING1 FUT8 ITGA10 CLEC11A SLPI ZHX2 FOS NADK2 STBD1 HMCN2 RACGAP1 SLC22A5 PRSS35 XKR5 ACHE EMP3 LAYN ARL4D OLR1 HTRA1 TENM3 SNAI2 KCNMA1 RAVER2 BTN3A3 SSH3 MXRA5 TOM1L1 IDUA NIPSNAP1 HS6ST1 C1orf21 TRIM22 EPB41 ADD2 MTUS1 SMO APOBEC3D DMKN MCM7 LAMP5 MBTPS1 DHH RHBDL3 DLG5 GALNT10 CCDC81 PTH1R DNASE2 FGF1 INHBE LRRC8E EP300 JAG1 GUCY1A1 IFIT3 LRRC36 MEST NBPF10 SIPA1L1 CDO1 PTPRB NLRP3 SIDT1 EDN3 SERPINE2 FNBP1 PDE3B PLA2G4A UBA7 HDAC5 NKX3-2 BMX TNFRSF1B FAM13C COBLL1 JMY ODAD3 EPSTI1 BCL7A DLK2 CREB3L1 LRIG1 SPON2 JAKMIP2 ARHGDIB MINPP1 ISG15 HK2 CD14 NIT2 ADGRB3 GRIN2A ADAMTS3 TPST1 SYT10 C12orf75 SYDE1 RGMA BCAM UCP2 ADAMTS2 GCC2 MYOZ2 RHOD ARPIN FAT4 SCG2 PLCB2 ACY1 ELOVL7 ERLIN1 MAGEL2 NIPAL1 PNMA8A HTRA3 NR1D2 YIPF5 CCDC28B ZBTB16 PDK4 NINJ2 RIPK4 KLF11 PLXNA4 PTPRN ID4 SLC4A8 SORCS2 ANO5 IFITM1 LY6H TBC1D15 PDZD2 PDLIM4 SEZ6L2 FAM131B LY6E SPSB4 SYVN1 ARID5B CEBPB SLA TRPC4 SACK1B HDGF B3GNT9 HEG1 CYP2U1 BRD3OS PCDH10 ALDH1A3 ALCAM ID1 PPP1R14C TMC7 DLK1 AMIGO1 P4HA1 DACT3 NIBAN1 BRD3 THEM6 KAZALD1 TNIK CNN1 MAP2 NCOA3 PTPN5 KAT6B JAK3 STC2 SMARCD3 BMPR1A CNNM4 NTRK2 DENND5B GPC3 HSD11B2 NBR1 SLC25A30 L1CAM HSD17B11 SWI5 NRG3 SLC35D1 SLC16A5 GLIPR2 MEDAG CD1D AGPAT3 TMTC1 FBLN2 CCDC68 KCNA3 PAFAH2 PAK6 CCDC28A HERC6 QSOX1 FOXC2 EXOC3L2 SURF1 CD44 DPY19L1 OSGIN2 CCN4 TSPAN33 NRK LGALS3BP IFT70A PTGER3 RNASEL LRRN2 UGT3A2 EVA1C HAPLN3 HHAT CPNE7 FGFRL1 RUNX1 CLDN6 CD6 SFMBT1 FAM167A DCAF8 FOXK1 CD300LG TMC8 PCOLCE NR3C1 PKP2 TMEM26 COL5A1 SNRK DEPTOR ALPK3 PDE1C CKAP4 PRX OBSL1 TNS1 ANGPT1 PRICKLE2 TUBA8 FSTL1 TINF2 CDH13 ANK3 GPR162 CHMP4C TMEM35A METRN ENO2 GPR37 ENPP1
